Gene lists read by software from the paper's tables and supplementary files (Rummagene). Names were converted to human gene symbols, whatever the organism studied; row order is not kept.

Genes (11): CCNA2 CCNB1 CDC20 CDC6 E2F8 IFIT1 LCE3D LCE3E MAFB MMP10 SLITRK6
Column: ijmm-40-03-0623.nxml--Gene
Caption: (LCE3D) and interferon induced protein with tetratricopeptide repeats 1 (IFIT1), exhibited an increased expression (**Table II**)  Differentially expressed genes by N-BPs (fold induction)CLDN11CDC20CDC6CDKN3LMNB1CCNA2CCNB1EPCAME2F8HMGB2CDC2FOXM1HNRNPDCDKN2CRBL1FOXA2BRCA2RAD51MSH2EZH2RAD54BLCE3ESLITRK6TP53INP2CD24TNFSF10MMP10MAFBTP53INP1SOX4LCE3DFN1IFIT1IL6

Genes (33): BRCA2 CCNA2 CCNB1 CD24 CDC20 CDC6 CDKN2C CDKN3 CLDN11 E2F8 EPCAM EZH2 FN1 FOXA2 FOXM1 HMGB2 HNRNPD IFIT1 IL6 LCE3D LCE3E LMNB1 MAFB MMP10 MSH2 RAD51 RAD54B RBL1 SLITRK6 SOX4 TNFSF10 TP53INP1 TP53INP2
Column: ijmm-40-03-0623.nxml--Gene_symbol

Paper: PMC5548072
